Paper: PMC10600818
Source: Rummagene, which extracts columns of genes from supplementary tables. Genes are given as human symbols even where the study used another organism, and not in the table's order.

Column: S0033291723000235sup001.xlsx-Table_4-_conditional_analysis-ID
Caption: click here to view supplementary material
Genes (68): MST1, RPS26, NR6A1, GOLIM4, SLX4, CIMAP1B, SFTPD, STX19, FES, SHTN1, PRUNE1, MICB, MGMT, DYNC1I2, RBM5, SNX27, C4A, ACSF2, HAUS4, FNBP4, CLP1, C3orf62, ADAM22, TICRR, SLC68A1, ZNF335, PRKCSH, FGF23, ZBTB22, DZANK1, GPR75-ASB3, TMT1B, TTL, TMEM87B, BMAL1, CUL3, ACP7, ELP5, TAFA2, SHPK, CTNNB1, EPHA8, ZKSCAN3, FSCN2, APEH, WDR6, GLDC, QRICH1, CFAP74, CNTLN, ZSCAN23, SRARP, CCDC71, IMPDH2, CCDC136, CCHCR1, CDK11B, PPRC1, CTBP2, RAC3, MST1R, P4HTM, ARIH2, SLC35E2B, ATL2, ZCCHC2, ZC3H8, AP3D1

Column: S0033291723000235sup001.xlsx-Table_5-_finemap-ens_gene_id
Caption: click here to view supplementary material
Genes (2061): SPATS2, PMM2, IL17REL, ARL2BP, INIP, ADGRB1, LY6G6F, ZSWIM2, TAF7, ZSWIM8, CCNO, PLCE1, AGER, SLC35H1, DUSP7, SPRY4, ESD, ITGA5, KLHL17, TDRKH, TMEM256, CYP3A5, ZPR1, S100A10, SGCE, OR1Q1, ESYT1, NDUFS6, ZFP41, GLRX3, MT1G, PXN, FASTKD1, UGCG, ABAT, CCDC184, METTL22, PMEL, EIF5A, EP400, MEF2A, EBPL, EIF4EBP3, PAPOLG, ECT2, VWA7, MLC1, ANKIB1, MIOX, ERBB3, NISCH, PRICKLE2, LAMB2, ELAVL2, SHANK3, ATR, DRD2, SSPN, USP19, CLCNKB, TWF2, LRP1, CAMKV, OR2AE1, KRT80, ZNF618, SPEM1, MT1M, HLA-DOA, DGKA, ANXA7, GALNT6, AURKAIP1, PCDHA8, MOCS2, ZNF707, RNFT2, PIH1D2, MTMR3, PLAA, EIF5A2, EXOC1, RIMS4, PMPCB, FOXP1, RPL41, LTB, GNG10, PRRT1, RAPGEF3, PPP3CB, TFR2, TIMM8B, ZBTB6, PPP1R35, RAP2B, BIN2, LRGUK, CCDC12, KRT81, CDH9, SAMD9L, PTBP3, FNDC10, HERPUD1, MPIG6B, NME6, RPS26, SYCE3, RNF183, TMEM89, IFT74, CD63, AQP2, TEX12, ARL15, COMTD1, CPNE2, RPL22L1, DHX35, SPRING1, METTL8, SPATA7, PCDHB5, PSMC1, MRPL36, PILRA, SRRT, FST, CNPY2, SRC, MGMT, RRAGA, EGLN3, C6orf136, RRAGD, SERPINE1, FRZB, ARRDC4, SPHKAP, RHPN1, RCBTB2, FKBPL, ASB8, MUC21, BACE1, TAGLN, MYOZ1, PBRM1, SUOX, BCCIP, SGK2, TTLL11, PTGR1, SLC38A7, DDX23, NID1, IL23A, EPO, CASD1, PCDHGA2, STX8, ZBED4, PLXNA4, PCDHB15, MMAA, DCT, SCN8A, ATAD3C, GNL3, TMOD4, LMF2, SLC13A3, STAT2, PLSCR3, TMEM245, ZC3H3, GPC5, MCU, CELF2, TEKT1, SPMIP8, DDX59, ANKRD33, VIPR1, SUCNR1, GRK7, SMURF1, AKR7A2, UQCRC1, RHEBL1, RCC2, FMNL3, HLA-DRB5, DCAF16, LAMTOR4, CPB2, PRPF40B, CEP164, FRMD4B, CIT, CATSPERB, HLA-DQA1, CDC42SE1, MREG, NCKAP1, SLC66A1, GPANK1, BCO2, SLC11A2, CNTLN, COX14, EDEM3, SH2D2A, AP3M1, INHBC, RPL26, NAA80, ELP5, LY6E, PANK4, WDR55, ZNHIT1, ZBTB16, BHLHA15, NOS1, ECPAS, LMTK2, KANSL2, TOP1MT, CDSN, TTC34, ASGR1, TMEM233, HNRNPA3, LYZL4, SCRN3, PRUNE1, CABP7, LMNTD1, PDCD10, ARID4B, ZMAT5, MATN3, CALD1, SLC4A9, COL4A3, POLR2J2, PARP3, PRKAB1, TMEM169, MITF, UBR3, SETD6, FAM177A1, KMT2E, KCNAB3, NT5DC2, CSNK2A2, TLK1, CRNN, SLC38A2, HARS1, TMT1A, TMEM132D, PI4KB, DHX29, TBCE, CNTRL, CFAP74, CYP3A43, CCNJ, GLRX2, EEF1AKMT2, PCDHB2, WDR82, DIP2B, DIAPH3, H3C13, TNFSF12, ACYP2, SEMG1, TMEM107, IP6K2, SV2A, RBM18, KCNK15, NNMT, GASK1A, SP3, HLA-DOB, TRIM56, BLNK, KCNK10, PEX13, WIPF1, SLC44A3, MTX2, PSME4, MFF, ZNF334, USP35, TSBP1, CGN, ALDH4A1, ATP13A2, CELF3, ENTPD1, ACKR2, ARL11, ZSWIM3, MYRIP, CETP, PSMD4, CD68, SAMD9, MARCHF4, ARHGAP5, CARHSP1, ZSCAN21, TERT, TMEM106C, LSAMP, PRMT8, LYSMD1, CYP11B1, ANXA9, PITPNM3, SRSF12, NSUN3, LRCH1, RFC5, SYNPR, INTS11, PIGT, KLHL41, PLA2G4A, PLA2G3, BARD1, TOMM20, TMEM186, PDE1B, DPY19L2, CFAP20, SLC45A4, RPS18, PCDHGA7, SENP3, LINGO4, CIART, SDC1, CTDNEP1, CADM1, PSCA, PCDHA1, THEM5, THEM6, TTC29, KCNH8, RORB, MORN1, ODR4, CERS5, C6orf15, SEC22C, PYCR3, SUSD1, C1orf56, GPR137B, USP28, NDST2, CDH22, SEC14L6, FAIM2, PES1, ZNF883, SOX5, LRCH4, GPR27, PRRC2A, C1orf21, MOSPD3, SERINC3, ADK, SARNP, PAN2, SLC35G6, MRPL20, BAG6, HSPB7, GLT8D1, SLC2A4, ITGA2, KCNMA1, WFDC10B, PCDHGA5, ZNF503, AADACL2, PCDHGA1, AQP5, DNAJC22, CEP135, RRP9, PSMB9, TMT1B, RFPL1, GUCY1A2, YWHAB, GPX8, CNOT4, CASP1, SH3GL2, POFUT4, ZCWPW1, MSANTD4, PLEKHO1, HSPA1L, SRP72, EML6, FBXL13, ZMYND10, KIF5A, AKAP19, WDR6, ARL13B, KLHDC8B, TRAPPC14, MICA, CSNK2B, MSH5, ZW10, SELENBP1, XPOT, H2AC20, PUM2, NR3C1, SMTN, CYP3A7, RIMBP2, PDGFD, CTDSP2, ATP6V1G2, RNF227, RSPRY1, ATP5MC3, SLC39A5, ARHGEF26, VARS2, MYL6B, PPM1H, IKZF2, ADM2, CFAP210, DVL1, IFNE, COL4A4, VDR, ARHGAP9, CCDC88A, MED31, HOXD9, KCNK13, EXOC4, CPT1B, DDX51, CDK6, RASL10A, MOV10L1, CCDC157, PPP1R9A, BACH2, PRG4, AIF1, VDAC2, SETD2, SLC12A9, DIXDC1, HOXD8, EMC1, PFKM, UPK3BL1, GNB1, PHF11, CDKN2B, MCL1, PRORP, MAPK12, BORCS6, FKBP1B, HSPB2, ARHGAP10, PGPEP1L, RAB35, GABRR2, MAFA, OS9, DNAJC9, TFDP2, THOC7, PCSK5, ELMOD1, FAM133B, ARHGEF15, SLC25A36, TNNC1, TRAIP, CIAPIN1, SLC35E4, CHN1, TRAK1, SCAP, MARCHF9, ARHGAP40, L3MBTL1, ZNF483, LRRD1, BRI3, GOT2, APOB, ZKSCAN5, TTC12, CFL2, CIMAP1B, VWF, UROS, EDARADD, NIPSNAP1, DEPDC5, DBNDD2, HEPACAM2, PCOLCE2, PUS7, ABCC4, DHH, PTP4A3, MST1, SETDB2, PCDHB11, TCTA, P2RY12, DNAJC10, P2RY13, PUSL1, SMARCC2, NNAT, TNP1, RAPGEF4, PYM1, NDEL1, DENND4C, TMBIM6, FXR2, PPT2, RASSF8, UCN2, PIP4K2C, H1-7, ZC3H14, SPINT3, ACVRL1, PRPF4, WHR1, ABCA12, CCDC71, FFAR4, P2RY14, HNF4A, RALGAPB, HLA-DMA, GALNT8, ZNF827, ANKK1, POMGNT2, ARHGEF19, PPIG, MTFP1, DIAPH1, ZNF655, SFI1, MTREX, SNX21, TRMT1L, PERM1, AVIL, NUP93, NACA, RASA2, RANGRF, C9orf152, KLHDC7A, CYP2C9, INHBE, TMPRSS12, NADK, TLL2, GIGYF1, GGPS1, LYRM2, GSN, MBD6, SMARCAL1, EIF4ENIF1, FAM171B, RAN, OR1J1, NDUFA9, ORC5, MTAP, ARC, LCE5A, PAICS, CTNNB1, MMP15, C3orf18, EDNRA, TAS1R3, GPIHBP1, SLC31A2, PFAS, ODF4, ITGA7, SRARP, TFPI2, ENDOU, RGS3, CFAP68, ATF7IP2, CYB5D1, NUP35, S100A11, OR2K2, CPSF4, ADCY6, GNB2, DELE1, ARHGEF25, SGO1, SACK1D, PCDHB14, U2SURP, TAP2, LCOR, GML, NUP205, ANKRD6, MED28, SLC16A13, MRRF, NCAPH2, HTR2A, GPX1, PCDHB12, APEH, OAZ3, DXO, BUB3, RWDD3, CYP8B1, ZNF619, EIF1B, PEX1, SOX21, RNF41, NEK7, PRPF3, FNDC3B, MFSD2B, CNGB1, OLA1, GOLIM4, RNF185, SPINK2, MIB2, ADAMTSL1, FITM2, INKA1, SLC6A3, SZRD1, GPR68, PTPRC, KRABD2, BSPRY, LETMD1, GUCY2D, C1QTNF12, CCHCR1, KIF9, KSR2, EYA2, EWSR1, H2AC21, FBXW2, ABHD14A, ACVR1B, ASCC2, PCSK7, PCDHGA9, EIF4A1, ATAD2B, LST1, LY6H, TIGAR, PLS1, APH1A, ACSM6, CCDC166, GRIN2A, KAT2B, PKIG, AGPAT1, BSN, MMP17, PROK2, FOXN3, ZNF589, SLC26A6, TUG1, ZNRF3, LBP, MBLAC2, KBTBD3, BAP1, CYP51A1, NAB2, IQCF3, GNG11, VCL, SLC25A20, NPRL2, SCRIB, MYH10, NTF3, PCDHA4, SMARCC1, SNX6, MDN1, GDAP1L1, DUSP29, ULK1, HEATR1, LYST, ABCE1, BCL6B, NRM, KLHL29, NDUFA8, AAMDC, RTN4, AP4M1, BAIAP2L1, DALRD3, RPL37A, MAP1LC3BP1, CALCRL, POLR3G, XBP1, GLT1D1, TMEM140, MRPS16, MON1A, HBEGF, TRIP6, PCDHB13, FRA10AC1, TC2N, MST1R, INAVA, ULK4, STK4, DAZAP2, GNAI2, TLR9, BUD31, SKIC2, NEURL2, CCDC88C, HES7, RSF1, FNDC3A, C4B, CELSR3, CCDC117, TMEM212, ZNF696, TRAPPC1, HLA-DRB1, PCDHGB4, CHAMP1, TAFA2, MECOM, TRRAP, SORBS1, NCEH1, AKAP9, GAP43, UGGT2, DYNC1I2, WFDC3, MAFB, MED13L, PLEKHN1, C12orf56, SBF1, RYBP, TXN, KCNA5, NARS2, APOA1, WFDC13, CTNNBL1, ZKSCAN1, SCNN1D, SP5, KRT7, PUS1, TRIM4, OSM, RAD51AP1, HHIP, GXYLT2, ARHGAP15, TMEM240, PM20D2, RBMS2, KCNH3, NXPE1, HOXD13, NXPH4, TTC7B, NDUFC2, FZD10, EBF3, C1orf159, HTR3A, GPR75, IRX2, VSTM2L, RNF2, TAOK3, DNAJC2, PLTP, ALOX12B, SIRT4, ZC3H13, CPTP, TIGD5, RHOA, POLR2B, MYL6, AGRN, HLA-DPB1, UBE2J2, RASSF1, ARF3, STRN3, TRABD, PIK3AP1, COLGALT2, HMCN1, COPS6, CYB561D2, CERS6, SLC25A2, ATP1B2, CARNMT1, TNFRSF4, RGS18, MTR, PON1, ECM1, VPS72, SS18L2, WFDC12, OSGEPL1, DOCK1, MRTO4, SRRM4, NAA38, LINGO2, YIPF5, CDK2, BRD1, SHARPIN, LY6K, PRKCI, TTC32, SELENOM, CXCR4, VPS13A, OIT3, ACY1, SLC4A8, SLC16A7, SLC26A5, ACAP1, ALG12, INSYN2A, FBXO39, ACAP3, TSFM, NOC3L, WSB2, CDC25A, PAQR9, CHAC2, CDC73, FERRY3, POU5F1, IFRD2, SEC24C, PHOSPHO2, C10orf143, TOX2, PTGES3, NCR3, NYAP1, C22orf31, VGF, DCTN2, PCDHB7, TMEM130, HRNR, NMRK1, TSEN15, MTMR11, PSMD5, RFX5, VPS45, AP1B1, FANCL, ANAPC10, PNRC1, NELFE, AURKB, ANKAR, SAT2, UQCR10, FAAP20, STAG3, EEF1AKMT3, TP53I3, DVL2, SF3A1, ZBTB47, SYNM, C9orf72, TIPE2, OPALIN, ABHD14B, STX19, CHEK2, CYP3A4, WDR75, METTL1, TNNC2, PCDHGC5, CGGBP1, CLDN7, IER3, LPCAT1, RAB5B, PCDHA9, MYBL2, TTC23, ACKR5, ACTL6B, NDUFAF3, PPP4R2, ZNF789, ZNF385D, NKTR, CARD16, RBM48, TNIK, CNTROB, PTH1R, KDR, KLHDC7B, FBXW8, HAUS6, P4HTM, CHKB, TTC8, GTSF1, PCDHA2, TCHH, LRRC34, ZNF804A, CFAP263, CYP2C8, MYO1A, PSMA6, DHX16, MEPCE, LSM6, SF3B6, SLC25A12, HSCB, PRKAR2A, METTL5, RPLP0, PIK3IP1, LYPD2, LYLDT1, TP53, IRAG2, EPHA2, SAMD11, PHF23, LAPTM4A, POLR2C, KIAA1958, SPTSSA, APOM, C2, DNAJC14, EMID1, NCAPG, KICS2, LALBA, RACGAP1, HAT1, PDZRN3, VWC2L, CCL20, TM4SF20, SPATC1, GLI4, SNX30, PIWIL1, ARPC1A, HNRNPC, PI3, KPNA3, KCTD11, DSCAML1, PCDHB16, DCD, TUBA1B, PCDHGA3, ZSWIM1, IGFBP2, NLGN1, USP15, C11orf52, ADA, HTR1F, RBM6, NUDT15, INPP5J, ZNF641, GPR20, SWT1, GPS2, NKAPD1, ZNF281, NPAS3, KLHL18, SNRK, CDH12, ADIG, ZMAT2, ZSCAN25, TESPA1, CX3CL1, TGDS, NIBAN1, SPMAP2L, HTR3B, HSPB3, SRSF6, MAPKAPK3, DGLUCY, SLC46A2, TCTN3, LY6L, MRPS18B, DPYD, IHO1, REXO2, AASDHPPT, SAMD8, GNL1, CHST15, NCKAP1L, TCN2, AGFG1, ZBBX, LAP3, OSER1, CRELD2, KRAS, RBM34, ARAP3, ATF2, IQCF1, CDK4, CDK11A, ANKRD65, SSU72, MINDY1, RFK, FGF23, ALG8, HOXD1, GBE1, IGSF21, GATAD1, IKZF4, ATP5MF, ADGRG3, LRMDA, CWF19L2, KRABD1, ZBTB20, NEURL4, PCDHA13, TEK, PDE6C, ZNF518A, PSORS1C2, PCDH12, PSMD6, BCL11A, GPR87, TEKT5, NEU1, SLC40A1, TEX264, SHBG, UBE2J1, MUC3A, CS, KHDRBS3, SLC10A7, BOLA1, LDB2, CYP2C19, REST, PCDHA5, TFCP2, SHISA5, BBS5, SPAG16, PDAP1, SELENOO, VPS50, NF2, PPP1R1A, PCDHB6, MUCL1, NFE2, SLPI, QTMAN, ALOXE3, UFSP1, TMEM115, GNGT1, NCKAP5L, MARS1, ETFRF1, SPAM1, VWA1, LIMK2, AADAC, NACA2, PCDHA3, GULP1, FCHSD1, FKBP15, CRACR2A, NOTCH4, CFB, ITM2B, TYMP, ZNF3, MORN5, EMP2, ISG15, RNF5, CACNA2D2, PTPN3, TOMM34, PCDHGA10, GFUS, VARS1, CARD18, TP53TG5, COL3A1, TBC1D10A, BPGM, CNOT1, NFE2L2, NR3C2, CTSK, TUBA1C, COL7A1, THRSP, ZBTB38, RCBTB1, PSME3IP1, ASNSD1, TMEM278, ELP6, FKBP11, PTCD1, CASP5, CCDC60, EIF4E3, LPAR1, ZC3H10, C3orf38, MORC2, CA14, C6orf47, BPI, ALOX12, LMBR1L, AKR1B15, CTSS, SACK1H, ORMDL2, BET1, KATNB1, MED4, CYBRD1, CRYAB, RBM5, TREX1, PLXNB1, TLCD4, PCDH17, ARL9, TSPYL6, MMP23B, PIP5K1A, B4GALNT1, MYOF, PADI1, SLC19A3, RPRD2, PIMREG, APBB3, GABRD, PCIF1, ARPC1B, SMAD1, NOC2L, PADI3, DMRTA1, TDRD3, ALAS1, SENP1, CAMP, KIFC3, BNIPL, TMCO6, CDC26, ZNF687, SRPK2, TRIM10, LDAH, KIAA0753, POGZ, DHFR2, CPXM2, KCNA6, CPS1, ZFAT, ESM1, RNF123, FSIP2, KRT83, LSM2, MSS51, APOA5, ENSA, CTBP2, TSPAN31, DHX36, ARMC10, CLCNKA, FAM149B1, IGFBP7, H2BC21, IL18, SUDS3, GPR180, PADI4, CCL22, ABHD16A, RPS6KA5, KCTD21, QRICH1, KYNU, CHRNB1, PCBP4, ALDH18A1, ZNF662, DTD2, NEMP1, IP6K1, PPP6R2, HYAL1, CAMSAP2, ACTR5, BTNL2, ZFP37, OR1J4, HDHD3, TMEM184C, C3orf49, NOC4L, SNX27, UQCC5, PCDH1, KIF14, KDM6B, DENND6B, SAPCD1, CLHC1, TUSC2, HGH1, RNF14, SMAGP, LARP4, PRUNE2, ITGA6, EPRS1, CLDN11, DNAJC25, CLPTM1L, PBX2, USP4, AKAP6, MCM7, ARIH2, ADGRV1, ANKRD52, TARS2, AKR1B1, ATP23, IGSF10, ATP5F1C, MT1X, CAAP1, NKX1-2, UCHL5, RAB14, LTA, MAP1LC3B2, GGTA1, UBXN2A, MAP3K7, HLA-B, PCDHB9, PID1, RHBDD1, PRR3, PCDHGC3, HIGD1C, HDAC3, EPPIN, EQTN, TXNDC17, AVPR1A, MRPL9, PATZ1, IFFO2, NAT16, IRX4, STAB1, C9orf43, HOXD11, GTF2H4, LRRC17, KCNA1, PROS1, SLC7A14, RHOB, EDRF1, ATG101, USP7, ARHGEF10L, SEMA3G, MMP19, CCNL2, PCDHA7, PPP2R1B, ZEB2, PABPC1L, ACOT8, TCF19, NDUFS4, WNT10B, CAB39L, WDR35, GPD1, PDCL, CPLANE2, MANF, ACR, OSTF1, TMEM102, GRIA4, PXYLP1, DNER, ZNF394, H2BC18, EFCAB11, BLCAP, GNG4, PFDN1, LIF, PCDHA6, MMP9, TMEM225B, FBXO24, TENM4, RABGAP1, GORASP2, BCDIN3D, REL, PLD1, BRINP1, HAPSTR1, ATXN7, PUS10, TRAF1, NEFH, HSDL2, ELMO2, GLS2, NECAP2, GABRR1, GPC2, RNGTT, SUCLA2, PRXL2B, HEMK1, ADGRD1, RABL2B, GAL3ST1, HDAC10, ZNF319, SVEP1, SRA1, CHD3, GPR25, RGL1, SLC38A3, HLA-DRA, BNC2, HES4, PLIN2, ZBTB12, LGALS8, ASIC1, BUD13, HYAL2, CELA1, SCO2, RXYLT1, PTPN23, SIK2, NDRG4, ORMDL1, SIK3, SRGAP1, AMIGO3, B3GALT2, KIAA1755, TGM2, CETN3, GCNT1, THEM4, STRA8, GAS2L1, ZBED8L, MAPK15, UBR4, ZNF623, CERS2, PCDHGA8, SLC25A35, PCDHB10, PEX10, HLA-DQB2, SEMA6C, TAF6, GNAT1, POLR2A, TM9SF3, CALM1, SDF4, MBLAC1, EML5, SLC13A5, HSPA1A, ZBTB4, RPS6, NABP2, MATN4, KCTD14, HIGD1A, MUC22, ZRANB1, LYNX1, LOC124904411, PCDHGB2, PLEC, SLC48A1, DRC2, ANO2, DRC7, LRRC19, CISH, OAT, PCDHGA11, MEGF9, OR10P1, RNASEK, COQ10A, DUSP18, ATF1, ACADVL, SMARCD1, DAW1, GPR171, EPHA3, ERLEC1, PSORS1C1, ATF6B, CHCHD1, ADAM12, RNF7, TUBGCP6, BAZ2A, PVRIG, FDXACB1, PILRB, PP2D1, TAP1, RGS1, TESC, WDR49, EFHB, SDC4, HHATL, IQCF6, WDR31, TTI1, PTPN21, ACTN2, HORMAD2, CYP21A2, PAX7, SHMT2, TMPRSS5, ATAD3A, POC1A, MLLT11, DNAJC3, SPINK8, VAMP2, DNAH2, STX2, DNTTIP1, IVNS1ABP, PSMC2, NAPRT, TAF3, ATP5MF-PTCD1, TMEM165, ZNF621, CYP2C18, ANP32E, C9orf40, IZUMO3, GAB2, SLC25A26, PPP2R3C, TMEM52, LPAR6, CCDC42, CHRNA1, RNF215, SEC14L2, PDC, GABPB1, PCDHAC2, GJC3, YBX2, APOC3, RHBDD3, SEC14L4, AGFG2, RPL29, THOC5, METAP1D, TSNARE1, SETDB1, KAT6B, SEC14L3, SLC9A9, MT1B, ECD, RNF222, ALOX15B, CCK, LRRC28, DUSP19, NCOA5, CACNB3, WFDC6, QDPR, C5, WNT1, IFT52, DYRK4, COL1A2, EPB41L4B, MT1A, BCAT1, TUSC1, SLC35B4, HORMAD1, RIIAD1, NLGN2, TNXB, PTS, SLURP1, TPR, MUSK, TMEM9, SLC35E2B, PPP1R16B, TAFA5, CFAP70, DOCK3, RO60, DDIT3, AGAP2, SIDT2, NXPE2, FRRS1L, GCN1, DIPK2A, SLC12A5, CLDN10, FLOT1, TBK1, CACNA1S, GPR155, HSPA1B, OR1L8, RNF214, ZNF335, GINS3, NBPF1, PDLIM1, SDR9C7, VSIG10, IK, ARHGAP26, CCDC102A, HOXD3, NR5A2, PLLP, ADGRG1, KIF21B, ACHE, MED12L, ATAD3B, FAM184B, TTLL10, CDKN2A, MON2, MMP21, DNTT, EXOSC4, PTGS1, AMT, CCDC171, CLIC1, LSMEM2, POLE3, PCDHAC1, DAB2IP, TBC1D12, GPC6, LRRIQ4, ERO1B, B3GALT6, TRPC1, CTC1, SLC2A10, SPRYD4, RER1, MRPS21, FBXW12, LY6G5B, LY6D, MAGI1, PCDHGA6, MOB3B, DDAH2, BICDL1, CADPS, TDP1, ANO10, SKI, CDHR4, HDAC7, DAG1, PARP11, TNFSF13, DLG5, KPNA7, JPH2, C3orf62, CDADC1, LCP1, WFDC5, CDK5RAP2, PSMB4, EGFL8, FGF1, GSDMD, DLX2, PEG10, SPTBN1, LIMA1, CCDC13, PPAT, RAD54L2, DNAI7, PHF19, HLA-DQB1, TTC28, HYAL3, SYNPO2L, NDUFA2, TTPAL, RGS13, SNX18, NEK4, PANX2, ADAMTS9, NLRC5, SDHB, DDN, HELLS, NRDE2, ATRIP, OTUD4, MAP4, NOA1, LGI1, CSPG5, QARS1, MCIDAS, FAM228B, SRP54, NFKBIL1, POU6F1, PCDHB4, FAM131C, HS1BP3, STAC3, OR10AD1, XRN1, MCRS1, HLA-DMB, AIPL1, DDX39B, AASDH, INTS4, FGF11, FAM186A, CROCC, CIMIP6, C10orf90, PIK3R5, ALKBH8, PRPH, HRK, GATA3, RORC, ZNF654, LCORL, CCN5, RASSF3, DNAH1, HLA-C, TAC3, SPDYE2, AKAP3, PCDHA11, PDCL2, TRIM26, NRBP2, NTN1, GOLPH3L, RB1, PLCH2, TNFSF10, IGF1R, CRACD, R3HDM2, TAMALIN, USP54, PRKCZ, C4A, SPATA25, CHST2, CYSLTR2, CCNT1, CCL17, GLYCTK, GRM2, NMU, PFKFB4, MAPK11, FLG2, MANBAL, EHMT2, RC3H2, MUC12, HOXD4, ERVW-1, P2RY1, SEMA3F, MFAP2, SRD5A3, CDH10, PECR, PPM1M, LNPK, SLC31A1, SLC44A4, BAZ1A, PELO, NBEAL2, KLHL40, MICB, GHSR, TNF, ASGR2, COL5A2, HLA-DQA2, CD40, XAF1, PTGS2, FLG, ZBTB26, PSMB8, WFDC2, CHCHD3, WDR91, FANK1, ARNT, DTX3, VRK2, DHX32, SFSWAP, RGS2, CASP4, PTBP2, TP53RK, MBNL1, ERBB4, PARP10, CD14, PLAU, USB1, ALAD, CC2D2B, CTSA, PCDHGB6, PLXNB2, ZNF385A, PCDHGA4, IRS1, R3HDML, NUBPL, RAB5A, ITPR3, EAPP, EEF1D, ERICH2, SPSB4, LY6G6C, TSC22D4, PLA2G12B, SHOC1, CYC1, SLITRK1, PCDHGC4, PCOLCE, WFDC11, COQ9, PADI2, HEATR5A, PCDHGB1, TFPI, HSPB8, ACTL8, AGBL3, AP4S1, NDFIP1, PCDHB3, FBXO21, AZGP1, SOX15, CALML6, FAM185A, ARSA, GABARAP, EBLN2, APOF, ATP1B3, TNK1, RELL2, LHPP, GK5, MAF1, NAPEPLD, PRIM1, DLG4, ALG9, B3GALNT2, TMA7, RDH16, TUFT1, NCKIPSD, DOK4, MYO3B, RYR2, EFNB3, NPTX2, PEBP1, GPR62, OPLAH, PIM3, SERPINI2, CAMK2G, TECPR1, FCGR1A, KREMEN1, PAFAH1B2, ATP5F1B, SHQ1, HLA-E, SSB, MDC1, ACTRT3, RDH5, ADAMTSL4, FAM53B, CDK11B, GABPB2, PCDHGB3, SERPINI1, MAPK8IP2, PHF7, CYP27B1, EPHB4, CNPY4, AQP6, BLOC1S1, GAL3ST4, CASTOR1, EHHADH, GMPPB, CCND2, NPC1, IMPDH2, MROH6, GPR26, MIP, ITGAV, C8orf90, MPDU1, C1QL4, DZIP1, SAXO1, SYS1, CD9, KCNS1, UBA7, DHX30, KRIT1, BACC1, MFSD6L, LRRC63, OR1J2, JRK, GNPDA1, ITGA1, OSBP2, ZC3H15, RPRD1B, TMEM88, PISD, GDF7, PRSS54, IRX1, ADGRG5, PCDHB1, NCAM1, RBM7, EVX2, C1orf54, TUBA1A, HSD17B6, DCAF17, CLDN15, PRMT9, PCDHA12, SKIL, FN1, XRCC5, SAP25, ANP32D, SPACDR, AP1S1, HOXD10, SLC39A7, COXFA4L2, RNF223, PRKAG1, NICN1, SLC2A2, HOPX, PCDHB8, SDHD, RELN, CSRNP2, PCDHA10, TNFRSF18, IGFBP5, ATIC, PDK1, PCDHGB7, HS6ST3, AGAP5, STOM, TROAP, FAM186B, NUDT13, TRPM6, GAD1, AKR1B10, MXRA8, CLOCK, WRAP53, DDR1, STAT6, C2CD4D, FBXO42
